Paper: PMC13548653
Gene lists read by software from the paper's tables and supplementary files (Rummagene). Names were converted to human gene symbols, whatever the organism studied; row order is not kept.

Column: v1.xml-Table_1-Gene
Genes (7): BGLAP, COL1A1, IL10, IL1B, IL6, SPP1, VEGFA
